Source: Rummagene, which extracts columns of genes from supplementary tables. Genes are given as human symbols even where the study used another organism, and not in the table's order.

Genes (131): GCH1, BCKDHA, SLC22A5, MMACHC, ACAT1, HADH, HPD, ABCG8, HADHA, UGT1A1, SLC37A4, ETFB, ATP7B, DBT, ASS1, GAA, CBS, AGL, ETFDH, GALE, CYBB, GJB3, THRB, OTC, HMGCS2, NAGLU, NAGS, OAT, ACAD8, GCDH, HCFC1, TPMT, CPT1A, MTHFR, ACADSB, PAX8, RAG1, G6PD, QDPR, MAT1A, PAH, BCL11B, JAK3, SLC26A4, ATP8B1, ACADM, ACADVL, RAG2, F9, ALDOB, CPS1, GBA1, SMPD1, LMBRD1, G6PC1, TSHB, NPC1, BTK, GLA, GALT, BCKDHB, PCCB, BTD, HADHB, ETFA, CPT2, AUH, ACADS, PTS, MTR, SLC25A20, ABCB11, GHRHR, NUDT15, CYP27B1, DUOX2, MCCC2, PYGL, DUOXA2, IL7R, MTRR, PCBD1, FAH, TAT, MMUT, WT1, HMGCL, ABCG5, IDUA, MMAB, HSD3B7, ARG1, ETHE1, RB1, GH1, GLDC, FOXP3, TPO, GALK1, NPC2, ABCD4, IDS, DPYD, SPR, VDR, ADA, GALC, WAS, ASL, MT-ND5, TG, HBB, IVD, TSHR, SLC25A13, MMAA, SLC25A15, PCCA, MLYCD, MMADHC, PMM2, PHEX, ABCD1, MCCC1, IL2RG, THRA, GALNS, SMN1, HLCS, DLD, GJB2
Column: 13023_2021_2116_MOESM1_ESM.docx-0-Gene
Caption: The NeoSeq panel (Hangzhou Biosan Clinical Laboratory) contained 2,500 variations of **1**  Additional file 1. Table S1. The list of diseases and genes in Neoseq project. Table S2. Results of Neoseq in the infants with IEM after TMS screening

Genes (14): ACADS, ASL, MMUT, ASS1, PTS, MMACHC, GCDH, MCCC1, SLC22A5, SLC25A13, ACADM, PAH, MAT1A, ACADVL
Column: 13023_2021_2116_MOESM1_ESM.docx-1-TMS-NGS_panel_2

Genes (13): SLC25A13, MAT1A, GCDH, ACAT1, PAH, MMUT, SLC22A5, ACADM, PTS, ASS1, MMACHC, ACADVL, ACADS
Column: 13023_2021_2116_MOESM1_ESM.docx-1-Neoseq_1

Paper: PMC8600711
